Gene lists read by software from the paper's tables and supplementary files (Rummagene). Names were converted to human gene symbols, whatever the organism studied; row order is not kept.

Genes (55): RIF1, AHNAK, CANX, DDX50, MIA3, TJP1, SURF6, KIF14, SPTBN2, PRKAR2A, CGN, ARGLU1, SEC16A, CLPB, RACGAP1, RRBP1, SSBP1, PBRM1, ACTN4, CEP290, SMARCA5, AMOT, BCLAF1, CEP55, EMD, DOCK7, KIF23, MARCKS, FH, PTPN1, RCN1, GOLGB1, SNRPD1, HNRNPA0, TIMM44, SART1, CHCHD3, DDX39A, LYAR, NF2, SMARCC1, CIT, ALYREF, INA, SEC13, NUDT21, MPRIP, LZTS2, SNRPD3, VCP, ZC3H18, TP53, PHB1, UBTF, CALU
Column: 13024_2024_783_MOESM9_ESM.xlsx-sAPEX_P301S_-Tau-P301S_tau_sAPEX_seeds_-_seeds

Genes (52): RPS8, MPRIP, EEF1A1, CAPZB, SPTAN1, SPECC1L, NEFM, PCBP1, UBTF, TMOD1, MYO1D, TCP1, TJP1, CCT6A, SSRP1, NF2, CAPZA1, DDX39A, CGN, KIF7, CCT7, FLNB, MYL6B, RPS24, PBRM1, BUB3, DBN1, CNOT12, ACTN1, EIF5B, RPL24, TPM4, MYH9, RPL30, CAPZA2, INCENP, RPL3, VIM, RUVBL2, SPTBN1, RPL11, TPM3, PLEC, KHDRBS1, PARP1, PATJ, ACTN4, RAI14, MYH14, TMOD3, PKM, INA
Column: 13024_2024_783_MOESM9_ESM.xlsx-sAPEX_WT_-Tau-WT_tau_sAPEX_seeds_-_seeds

Genes (46): PYCR1, RPL36A, PRPF3, EEF2, EEF1A1, PKM, RPS8, TUBB, KIF23, LDHB, DDX41, MARCKS, MYH9, KIF7, EEF1D, AKAP9, SURF6, RPL14, KIF14, TXN, RPL32, RPS7, PRDX1, LDHA, RPL11, SSRP1, EIF2AK2, RAN, CIT, FASN, ACTN1, RPL24, RPL30, CCT5, RPL28, EEF1G, LUC7L3, PYCR2, CNOT12, RPS6, CCT7, CCT2, PRMT5, CAPZA2, RPL15, TCP1
Column: 13024_2024_783_MOESM9_ESM.xlsx-sAPEX_2P_-Tau-2P_tau_sAPEX_seeds_-seeds

Paper: PMC11707990
